Gene lists read by software from the paper's tables and supplementary files (Rummagene). Names were converted to human gene symbols, whatever the organism studied; row order is not kept.

Genes (9): F9, F10, F5, F3, F8, ATP5PF, F7, F2, F11
Column: 41598_2025_Article_22038.nxml-Table_4-Notation_of_the_function; 41598_2025_Article_22038.nxml-Table_5-Function

Paper: PMC12578883
